Gene lists read by software from the paper's tables and supplementary files (Rummagene). Names were converted to human gene symbols, whatever the organism studied; row order is not kept.

Genes (9): MYH10 MYH11 MYH13 MYH7 MYO10 MYO1B MYO5A MYO6 MYO7A
Column: elife-55132.nxml--Gene
Caption: too small to be visualized as error bars. Aggregate simulation times are listed in **Table 3**  Parameters of whole-motor Markov state models used in this study.Fitting coarse-grained P-loop MSMs used the same procedure, but assignments based on P-loop state were used, rather than assignments to whole-motor SASA states. P(A → B) is a parameter of these MSMs. In all cases for coarse-grained P-loop MSMs, a lag time of 37.5 ns was used. Clustering and Markov state model routines are implemented in enspara, git revision f874ba. Solvent accessibility, atomic distance, and RMSD calculations were performed with MDTraj (McGibbon et al., 2015). We made extensive use of jug (Coelho, 2017) and GNU Parallel (Tange, 2011) for task-level parallelization and management of dependencies between tasksMYH13MYH7MYH10MYO1BMYO5AMYO6MYO7AMYO10MYH11, wild-typeMYH11, alanine sub.MYH11, XenopusMYH11, ∆loop 1

Genes (8): MYH10 MYH13 MYH7 MYO10 MYO1B MYO5A MYO6 MYO7A
Column: elife-55132.nxml--Motor; elife-55132.nxml--Simulation_set

Paper: PMC7259954
